Paper: PMC12722509 (part 1 of 2)
Gene lists read by software from the paper's tables and supplementary files (Rummagene). Names were converted to human gene symbols, whatever the organism studied; row order is not kept.

Column: 10753_2025_2332_MOESM7_ESM.xlsx-Table_S3_DEG_T_NK-Table_S2_Differentially_expressed_genes_of_T_NK_cell_subclusters
Genes (1123): HLA-DPB1, TMEM219, WDR1, HSPH1, TNF, EIF5, PRDX1, PRNP, UBC, RPL34, TMED9, XRCC5, SNRPC, KPNA2, CLTB, ATM, RPS27L, GLIPR2, BTG3, CBX3, SRSF2, RPL3, RHOG, HMGN3, CTSB, SPCS1, IRF8, EID1, ATP1B3, TPST2, NOP9, TOB2, GIMAP7, VSIR, FYN, ITM2B, RPL22L1, NAA10, CYTH4, GNAS, CTSH, PAIP2, AAK1, H3-3A, POLR1H, ABHD5, PRMT9, FAM107B, ATP5F1B, PTPN2, HLA-E, CD82, MYL6, CSNK1A1, EPC1, SKAP1, PTPN7, HOPX, TMEM243, PDLIM1, STOM, ELOB, CD44, TXN, ARPC1B, ITGB7, NXT1, FKBP5, PGAM1, TTC39C, REX1BD, OPTN, MYO1G, TRIR, ITM2C, ZNHIT1, CAPZA2, STING1, RPLP1, SH2D2A, TLE4, EIF4A1, NGFR, TMEM258, MYCBP2, TENT5C, UBE2L3, BHLHE40, NDUFV2, LY86, LIMS1, LDHB, TCP1, H2AX, ITGB2, DSTN, CXCL13, LAMTOR1, ALG13, PPM1K, CKS2, LGALS12, POLR2J3, TGIF1, SYNGR2, CLTA, MZT2B, UBB, OSER1, MRPL51, DDX5, ARHGEF1, NDUFB4, DYNLRB1, IFI16, SCML4, PRR13, RPL14, TSPYL2, DGUOK, NR4A2, MT-ND1, KRT1, UBE2N, PSMA5, RPS17, PSMA1, COX6C, SRSF10, CD247, CTSW, ANXA1, POU2F2, UQCRC2, GBP5, PFDN2, SH2D1A, EDF1, BRD2, ATP5PF, ATP5MC2, TERF2IP, CYRIB, KLF2, MAP1LC3B, RBX1, ARHGAP45, CXCR4, CIRBP, AQP3, CHORDC1, CCDC167, RPL18, NOP53, EIF3I, CAST, CARD16, RPL21, RPS2, IMP3, ANXA5, VPS29, C1orf162, RSRP1, SCAND1, SGMS1, BANK1, C12orf75, PCF11, ABI3, MAP2K3, RBM39, CCL3, CLIC3, RGS2, ARF5, FOXP3, BTN3A2, SEPTIN7, GADD45A, LUC7L3, ATP5F1D, CTLA4, GGA2, PRKCB, PPP2CA, CARD19, NAP1L4, CCDC59, SOD1, FTH1, ERH, BRK1, DPP7, UBE2D3, RPL38, RPL15, LAT2, RAC2, MATK, OST4, TCF7, BATF, HSPA8, GLUL, PTGER4, PSMD8, RPS15, FTL, ARF4, HLA-DMA, SNX2, LRRFIP1, ELOC, POMP, COTL1, TMA7, MBP, GSPT1, BAX, METTL9, CHN1, HBP1, HNRNPR, KRT12, CALR, LAIR2, ATP5MC1, POLR2G, RPL36A, HLA-DQA1, EZR, PRDM2, NME3, PIK3R1, ISCU, GNLY, DNPH1, ATP5PO, LDHA, SLC38A2, UBE2B, TBC1D10C, ARID5A, ARPC5, WIPF1, CSNK2B, BCAS2, PSIP1, UQCR11, BCAP31, SERPINB9, CD84, ZC3HAV1, SUMO2, EMP3, JAML, PRDX2, RACK1, ATP5MK, TLE5, CD69, RAN, DDX52, APMAP, PSMA3, VPREB3, VASP, SYNE2, PPP1CA, COX17, NDUFS6, EIF1, NDUFB2, SH3KBP1, DRAM2, EMB, CIB1, ATP5F1E, PTGES3, MORF4L2, LAPTM4A, PGM2L1, LY96, RPL31, RNF125, AIMP1, MICOS10, FCER1G, RPS13, SLC25A5, ATP5PD, NFE2L2, KRTCAP2, SPOCK2, H3-3B, ARPC5L, CCND2, NCOR2, MT-ND4, CACYBP, ATP5MGL, PLAAT4, SSNA1, ARID4B, PPIG, PIM2, PLIN2, SDF2, NDUFB3, CASP1, EEF1G, NBEAL1, DEF6, ANXA7, PSMB4, CFL1, ATP5F1A, PABPC1, CD99, MYLIP, WDR74, HLA-DMB, SEM1, RALY, VMP1, MIEN1, EFHD2, STK17A, RGS10, IL6ST, MVP, AREG, SLC2A3, SEC61B, VAMP8, EVI2B, SUB1, RPS9, MYO1F, EIF5A, FLNA, HERPUD1, RPL9, ANKRD10, CNBP, NUCLEOLIN, HLA-A, DBI, HLA-DRB1, FXYD7, IFITM2, SRGN, RPL37A, SNU13, TNFRSF1B, RTRAF, POLR2J, YWHAE, RPL10A, CNIH1, PSMD7, HLA-C, NDUFA3, PIK3IP1, CHMP1B, RAB5IF, HNRNPDL, TCOF1, HSPA5, RANBP1, PPP4C, SIT1, NOSIP, CD9, CDKN1A, POLD4, IER2, CASP4, MT-ATP6, DNAJB12, COX5A, COX5B, BST2, MOB4, CD74, RPL39, LMAN2, PET100, KLRG1, HMOX2, ID2, NDUFB8, UQCRH, DHX36, EEF1B2, DNAJA1, H4C3, HLA-DPA1, C6orf62, GABARAP, B2M, SSR3, MARCKSL1, NXF1, SLC38A1, MT-ND2, SUPT4H1, SELL, TNFRSF25, LAT, SNX3, RHOC, RPL10, NKG7, RBIS, PDCD1, NUCB2, ATP5MF, RBM8A, UBE2D2, PMAIP1, RAB27A, PHB1, NICOL1, MIDN, TMSB4X, NACA, PHLDA1, EVI2A, GTF3C6, PSMB3, CCND3, PLAC8, CXCR6, MBD4, SNRPG, CCL4L2, SLC20A1, PDCD6, TANK, SMIM14, GNG2, PSMB8, CD79A, PPM1G, TFRC, LTB, TUBB1, TMBIM6, COX6A1, CPM, SPON2, NDUFC2, ERC2, VCP, ANKRD37, DUSP4, OSTF1, HSPA1B, JUNB, RBMX, DHRS7, PRKCH, WDR83OS, CDC42, CDK2AP2, ZFP36L2, C1orf56, SLC25A6, ICAM3, ZC3H12A, IL16, DDIT4, TSC22D3, LGALS1, GZMM, IL2RG, PLP2, ADRM1, SELENOT, SKAP2, ATF6B, AMD1, COX7C, RPL32, GLRX, FGFBP2, UPP1, RPS28, YWHAH, BTLA, PTPRC, DDX24, USP15, COX8A, IDS, TNFRSF14, TNFRSF4, RGS1, LIMD2, ARGLU1, DDX17, LCP1, GZMB, HCLS1, TMSB10, N4BP2L2, PBXIP1, PMVK, RPLP2, TSC22D4, SKIL, CMTM6, CRIP2, TOX, VAMP5, LAPTM5, RPS8, RILPL2, SIRPG, PASK, DNAJB9, RPL17, ARID4A, CHMP2A, CXCR3, CST3, JUN, MRPS6, ISG15, NSA2, P4HB, ARL6IP5, WSB1, CD37, NDUFAF3, GSTK1, ALOX5AP, HNRNPC, RGCC, TRAF3IP3, CAPZA1, IGFBP7, CAP1, RNF19A, MEAF6, TPT1, LBH, PSMA7, TSHZ2, STK17B, ETS1, SRP14, SERF2, SERTAD1, IVNS1ABP, KLRF1, NFKBID, CYTIP, MT-CYB, HNRNPH3, NCF1, GYPC, FKBP8, HVCN1, MEF2C, NDUFA13, TMCO1, BSG, VPS37B, NEU1, RPS6, HMGN2, STAT3, UQCR10, SSBP1, UGP2, SCAF11, CTSA, HLA-DRA, SERP1, CD8B, GAPDH, FOS, SP110, RAP1A, HSP90AA1, SEC11A, ARL6IP1, HNRNPA3, GZMH, BLOC1S1, JAK1, NOP10, COPS9, MRPS21, ANXA6, HNRNPA2B1, TUBB4B, FOXP1, ANXA2, MSN, AHNAK, AKAP13, COPE, LRP1, HAX1, CSK, MTHFD2, RPS3A, COXFA4, VDAC1, PPP2R5C, PPP1CC, KLRD1, CD27, DUSP1, PEBP1, BTG2, EIF1AY, MANF, SLA, PSMD4, CD63, LCK, MPC2, PTP4A2, CD48, SAMD3, DUSP2, NMB, ZAP70, HLA-B, SUMO1, CRIP1, CKLF, EHD4, TYMP, RHBDD2, CD164, MRPL18, IFI6, CUTA, ANAPC16, ARIH1, DDX51, CCT3, XBP1, SYTL3, FYB1, SMIM26, LYAR, NDUFA6, GADD45B, RPL27A, LPAR6, MS4A1, RPS19, RER1, TOB1, PERP, SEC11C, RNF145, IRF1, SUN2, AKIRIN2, RHOB, IL10RA, IER3, HEXIM1, CD47, CD7, PRDX5, MT1X, ICOS, PNN, TOX2, RPL13A, S100A4, RPL18A, RCBTB2, RPS20, ARPC4, PPA1, TSPO, TRAT1, NDFIP1, MDH1, SMDT1, ANP32B, TMBIM4, CLK1, TMEM123, GLUD1, TNFAIP8, JPT1, CMC1, ZFAND5, RBM3, CTSS, PIN1, SMAP2, JUND, ARL4A, COX14, ARPC2, ANXA11, PRELID1, HNRNPK, IFNG, ARHGDIB, CCT8, GALM, TNFRSF18, LMNA, CNPY3, RBMS1, TRAPPC1, DNAJC15, VIM, ITM2A, FXYD2, ZBTB20, IL2RB, CYBA, CLEC2D, PAXX, FYB2, EIF3D, MZT2A, KLRB1, ACADVL, IFITM1, MYL12A, ID3, RPL8, ACTB, COX7A2L, CITED2, DNAJB11, ECH1, AP2M1, SELENOK, ISG20, SFT2D1, ATP5MC3, CHCHD10, GNG4, IFI27L2, PRF1, CCL5, RAC1, CD3E, TXNL1, RPS4Y1, RNF213, TPR, SMCO4, AHI1, ERP29, BBLN, TBCB, NT5C, PPP1R10, ETFB, RAB10, HADHB, TYROBP, RPS21, FKBP1A, GPBP1, SF3B1, NDUFA2, NOP58, EEF1A1, LSM7, PPP1R7, TUBB, TMED2, SON, CR2, FABP5, PTPN6, BTG1, RBM25, LY9, FIS1, ACTG1, RPS11, PPIA, RPS14, ATP5PB, ELF1, GTF2B, CORO1A, SELENOW, TLK1, TRAPPC11, SLC3A2, TBC1D4, PYHIN1, CTSC, NHERF1, SDF4, EIF1B, PTK2, ATP5ME, ITSN2, KLRC1, RCSD1, TXNDC17, PNISR, C12orf57, RPSA, H2AZ1, NCAPG2, MCL1, HSP90B1, PVALB, SAP18, SNRPE, RPLP0, RGS11, ILF2, ATP5IF1, RPS5, S100A6, ARHGAP30, COMMD3, IL2RA, ARHGAP15, ZFP36L1, EIF4A2, SELENOH, RASSF5, TRA2A, FOSL2, CALM3, UCP2, CREM, SPCS2, LITAF, CORO1B, NFKBIZ, CD55, RPS18, ALDOA, DOK2, FKBP11, HLA-F, WNK1, SOCS1, ADGRE5, BUD31, RPL41, OAZ1, CD24, ARL4D, TNIP1, HSP90AB1, RPS23, TRA2B, TNFRSF9, MDM4, FXYD5, PLEKHJ1, TAP1, SIAH2, CHST12, NOL7, MRPS34, PSAP, RNASET2, RPS25, GZMA, HLA-DQA2, DNAJB6, GIMAP4, BIRC3, YPEL5, DAZAP2, GMFG, TMEM50A, ARID5B, CD40, IDI1, IL32, PTTG1, ATRX, CYCS, RPS4X, NIBAN1, FCGR3A, HNRNPU, SURF4, RHOH, CD58, PSMB9, PCSK7, UBL5, EIF4A3, AP1S2, G3BP2, S100A10, ZNF683, UQCRB, S100A11, MYL12B, LSM6, KRT14, PPP1R18, CCR7, PKM, LMO4, CDC42SE1, RPL11, RUNX3, RGS19, HSPD1, RPS15A, ZEB2, RPS26, SRSF3, UBE2S, CD52, DDX3X, NFKBIA, RPL13, LY6E, GCC2, UBE2J1, RAD21, TPM4, DMKN, DYNLL1, GZMK, ARPC3, PRPF38B, GPX1, PLEK, CD3D, ITGB1, PIP4K2A, PIM3, ICA1, MT2A, DNAJC7, CSTB, CLIC1, MT-ND4L, NAMPT, ATP5F1C, ZFP36, TPI1, HLA-DQB1, NUDT5, SF3B6, SFXN1, NSD3, LEPROTL1, PARK7, TALDO1, PSMA2, PDIA3, C19orf53, ATP6V0E1, PTP4A1, RPL7, CD3G, HSPA2, SRP9, NDUFA1, ATP5MG, RORA, RNF167, SH3BGRL, NR3C1, FAM174C, MYADM, CAPG, SEPTIN6, NR4A1, IFNGR1, RPS12, SYPL1, LAMTOR5, DERL1, PSME1, HNRNPH1, SCP2, ATG12, EEF2, TOMM22, NDUFA11, ATP2B1, PDIA6, CCL4, CD40LG, CFLAR, PPP1R15A, EHD1, GPSM3, GNG5, IL7R, GPR183, ANKRD28, RNF181, HSPE1, MT-ND3, INTS6, REL, DDX6, NDUFB5, FLT3LG, RSBN1L, CLU, PIM1, SMS, NKTR, SELENOF, ARPP19, RSL1D1, CD53, NDUFB11, ATP6V1F, PRDM1, CMTM7, TMEM256, SKP1, TXNIP, MYOM2, PHPT1, UQCRQ, ZNF706, BUB3, EIF4E, PSMD13, ENO1, PDCD5, PSMB1, BIN2, FAM177A1, TGFB1, EVL, CD83, CALM1, HSPB1, PPP1R2, MAF, SAMSN1, IQGAP1, GSTO1, INSIG1, BZW1, GBP2, ZNF296, CD4, FOSB, HSPA1A, CD79B, CD5, GATA3, SAT1, FMNL1, GSTP1, SEPTIN11, UPF2, RPL37, RHOA, DNAJB1, HTATIP2, ZNF331, PSME2, KRT10, HCST, MCUB, WDR11, NDUFB1, RBPJ, LAYN, KDM6B, ATP5MJ, PSMB6, PFN1, RPS10, STMN1, HMGN1, APOBEC3C, RPL22, NCR3, CNOT6L, DDIT3, IRF2BP2, TIGIT, TAGLN2, PRMT2, ACAP1, BANF1, APOBEC3G, CD8A, CD2, ANP32A, GPR65, CHURC1, LGALS3, TMEM160, THADA, SEPTIN1, XCL2, ACTR3, COMMD7, ZFAND2A, TCF25, RBBP6, DUSP10, RPS24, SLC25A3, LAMTOR4, YWHAB, XCL1, CST7, RAP1B

Column: 10753_2025_2332_MOESM7_ESM.xlsx-Table_S4_DEG_Myeloid-Table_S2_Differentially_expressed_genes_of_myeloid_cell_subclusters
Genes (1269): GPR132, SERPINB11, HIGD2A, NRBF2, SEPTIN7, MS4A6A, RANBP2, HDLBP, SGMS2, FPR3, SNX3, CXCR4, FTH1, SNCA, CTSB, NAA10, PHETA1, PTK2B, PRMT7, UQCR10, ERP29, RSL24D1, HLA-DRB1, COTL1, BST2, CD40, CLN8, RPLP1, ERCC1, RPL4, ALOX5AP, PLAUR, RPL10A, CCNL1, DEF6, C1orf54, FHL2, EHD4, TBL1XR1, STAB1, DNAJB9, IFI16, SNX31, DUSP21, ANXA2, CCL3L3, RSBN1, UBE2E1, DUSP22, PFN1, TIMP1, CD47, COX5A, DUT, TNFRSF10B, FOS, MMP19, DNPH1, PRR13, CIRBP, TCEA3, LAMP2, PHTF1, KLF6, CYB5R1, CLDN12, ZNF385A, ADA2, EGR1, ALDH2, P4HA1, MAPRE1, NAIP, CAMK1, MARCKS, POLR2K, CD69, CPM, FCGR2B, GBP2, ABI3, SUN1, EEF1A1, SH3BGRL, GPR157, PTMS, IFI6, ARPC1B, MAP2K3, SUCNR1, SLC25A5, BAZ1A, IL23A, TIPARP, LAMP1, BAK1, ICAM3, SOCS3, CALM3, DNAJB1, RCN3, FOLR2, S100A4, CARHSP1, TMEM123, BTG2, EIF3D, ARL4C, NEU1, TSPAN15, AXL, PDIA3, G0S2, MT2A, FXYD5, RIPK2, EID1, TASL, SERPINB6, IL1RN, PYCARD, ETS2, LDHB, HNRNPM, LIPA, ASAP1, NR4A3, RGS19, MAP3K8, ATP6V0E1, GFRA2, WARS1, PTTG1, MCM7, XPC, MMP9, RPL3, GATM, GLUD1, LGALS3BP, HCLS1, GPAT3, HSD17B12, CDH1, AP1S2, GNA13, LAGE3, RPL7A, CASP1, ARID3A, SYAP1, CYTIP, RGS11, REPIN1, RUNX1, SMIM7, PDCD6, IFITM3, CD48, RALGDS, RPS11, SYK, EMILIN2, GNAI2, PTPN1, MYO6, RPL35, MYC, AP1S3, ACOT7, CHCHD2, SLC2A1, IMPA2, PTRHD1, S100A6, CAP1, RGL1, DAZAP2, CSF2RA, IER2, HSPA5, LAT2, FLNA, FGR, DEGS1, NDRG2, HNRNPA1, YPEL5, ZYX, PPM1N, TMSB4X, DBI, SPN, NARF, RPL15, RAB31, RGS12, CSRNP1, ZNF721, BTG1, UBE2E3, CCR6, LITAF, VASP, RTRAF, VAMP5, HEXA, SYF2, CYSLTR1, ZFP36, ARHGAP4, CHAD, WDR59, JUND, ARL5B, HCK, SRSF2, MIDN, MGAT1, B4GALT1, SUMO3, CYB561A3, TMEM176B, POLR2J3, RAB11FIP1, MORF4L1, CLNK, CDYL, ANKRD28, H1-10, EIF3F, TCHH, PCYT1A, HERPUD1, PTPN18, CD52, CD53, CFLAR, JPT1, GSTP1, LGALS2, MALT1, DUSP10, SLA, KCTD5, WIPF1, SNX32, THBD, ATP13A3, TNFSF13B, PIM3, C1orf162, RPL34, SSPN, BHLHE40, RAPH1, CELF1, TRA2B, HPGD, SLC2A11, HMOX2, ASPH, ANXA1, LPAR3, IER3, CD1E, GLRX2, TGFBI, ACAP1, EIF6, NR4A1, BASP1, LMNA, GNS, METRNL, PRELID1, CALR, MAFF, PPP1R15A, VEGFA, CASP4, C1orf56, LY96, PRNP, GAPDH, QPCT, UPF2, CCT4, RAB3GAP1, EPCAM, GNA15, PPIF, HEXIM1, RAB21, IFI27, MOB3A, VSIR, CD86, BIRC3, FLOT1, PSIP1, RNF130, ETFB, RSRP1, IRF1, CFP, MVP, NLRP3, ATPAF2, NBDY, LY86, IL1R1, VSIG4, CD300A, CD164, LGMN, PSTPIP2, GALM, DLST, NASP, MYO1F, BTG3, HMGN5, ARL14EP, MLF2, CYLD, MAP1LC3B, RPS6, PARK7, JMJD6, MCM5, ACBD6, TRIM13, LAIR1, H2AZ2, NXT1, MYO9B, AKNA, EIF4G2, ACTR3, PSMB9, SDC4, FGL2, EVI2B, CACYBP, CLTC, CDH11, MXD1, JAML, BCL3, OTULIN, PDGFB, DAB2, GLA, HIF1A, ATXN10, SNAPC4, BRI3, SLC2A3, TRIP6, RPS3, HSP90AA1, DUSP23, RAPGEF4, PDLIM2, DOCK8, RHEB, TTC14, SCPEP1, CITED2, SERPINA12, SCAF11, CLEC7A, TNFSF10, BCAS2, HHEX, EVL, SLC18A2, MTDH, RGS10, GADD45A, AP2A2, NINJ1, CD207, CDC37, CDC42SE1, DNAJC10, HLA-A, IRF8, SERPINF1, TYROBP, THEMIS2, PECAM1, CTNNBIP1, CAPN2, DAPP1, PSME2, AKR1A1, TBC1D12, SERTAD1, IL27RA, PDLIM7, RBM8A, ARHGAP27, FABP5, COMMD4, GRAMD1A, STX11, RPL41, IER5, H2AZ1, EGR3, LILRB3, GALNT12, UVRAG, YME1L1, SERPINB9, HSP90B1, MTSS1, ENTPD1, CMPK1, SMIM22, PPP1R12A, TMEM14C, RASSF5, NOP53, MIS18BP1, GMFG, ABRACL, ISG15, MT-ND1, RHOB, OTUD1, CREM, EEF2, FAM53C, TRAFD1, AP2M1, KDM6B, TYMP, HLA-DQB2, CD83, RGS21, RGS2, NDUFA3, PRDM1, PLK3, GZF1, CORO1A, TMA7, RPL35A, CAPZB, SRSF3, RPL37, CXCL8, LSR, GLRX, CCNB1IP1, PNRC1, ZFP36L2, HIP1, TGIF1, CREG1, SNRPB, H2AX, RGCC, RGS18, CORO1C, CARD16, PRMT9, PFDN2, DNAJB11, SERPINB1, CAPZA2, LAMTOR4, PLEK, IL16, IGFBP7, TAMALIN, HNRNPA2B1, CD14, TRAF4, CD36, HNRNPF, MPEG1, RGS16, AREG, PMAIP1, RNF149, CD59, ETV3, GAS2L3, COCH, CIB1, TKT, ST14, QPRT, ITGAX, DCTN2, DNAJB4, CARD9, LIMD2, P2RY13, SUB1, CCDC186, GALNT1, NAA38, PRPF38B, ARPC3, STAT1, SIRAL2, SVIP, KYNU, HSPA1B, CTNND1, ATP5IF1, SKIL, SOD1, EIF1, RASSF7, FBP1, SAMHD1, KDSR, UCHL3, HMGB3, ADK, SH3YL1, ZNF267, ENO2, RPS12, ZFHX3, AMD1, SERF2, ZMIZ1, GPR155, FCGBP, FKBP11, PTGES3, MORF4L2, ZC3H12D, KCTD12, CYSTM1, ALOX15, EMB, SEMA7A, OSTC, TNFAIP8, FTL, BEX3, NRP2, SOD2, PDXK, RAD21, PPP1CB, TSPO, UQCRH, MED4, TLR2, PSAP, VIM, B2M, UAP1, CLEC10A, BLVRB, RPS5, PKM, BID, LYL1, GTF2B, PLP2, C3AR1, PLD4, HLA-F, CRTAP, IFITM2, SNX6, LTC4S, CCL3, TENT5A, PPP1R21, UNC93B1, FOXP1, IFRD1, PLSCR1, CST7, NPC2, JUN, CCDC107, LAP3, HACD4, TMEM14B, GCA, RPL36AL, UBC, PRKRA, RPSA, GGNBP2, AHCYL1, PGLS, MARCKSL1, NAMPT, EGR2, NFKBIA, ATP1B3, SERPINA1, GALNT11, MLEC, NDFIP1, MT-ND5, GNG11, EIF4EBP1, HLA-DQA1, LSM7, DNAJA1, PIM2, MYL12B, OPA3, TPP1, BRD2, RNF24, CD4, RTN4, GAS6, SOCS1, CCR2, RNF144B, IL18, VWA1, IL1R2, DPYSL2, HNRNPH2, NFKBIE, TRIM28, AHNAK, SPTY2D1, TUFM, SERPINF2, ABI2, HCAR3, JUNB, CLEC2B, ALDOA, MCL1, RAN, EHD1, LTB, LGALS3, MTHFD2, COPRS, AVPI1, HCST, LSP1, CLEC5A, GSTO1, EDEM1, MAT2A, NR4A2, COX5B, BCL2A1, NACA, GPSM3, PYCR1, RNASE1, BLVRA, NRROS, ANP32E, REL, VMP1, RAB13, ANXA5, CAND1, CREBL2, TAF7, BLOC1S2, GNAI1, CTSL, NCF1, ATP6V1F, HMGN1, YIPF4, POU2F2, SLC43A2, SLC16A3, ATF3, SPINT2, LSM10, EZR, MEF2C, CSRP2, PTGS1, ADAM15, TXNIP, PTGS2, CCL4L2, ITM2B, HLA-DOB, FCGR2A, PRKCB, LTA4H, PLAU, LY6E, NUDT1, LCP1, NCAPG2, MAP1LC3A, RAC2, EIF3L, CSNK1D, LYZ, VPS37B, HSP90AB1, CSTA, FOSB, SLC29A1, NFKBIZ, SH3BGRL3, SRGN, FKBP1A, NSA2, FCER1A, LGALS1, RILPL2, TACSTD2, CDC42, IFNGR2, PAQR8, LSM2, SERPINA11, SLC38A11, CREB1, MRPS6, IL4I1, XBP1, SAT1, GPR183, HPGDS, TMBIM4, TMEM109, IQGAP2, APOE, SLC25A19, CYTH3, NKTR, RNF19B, PABPC4, RPL18A, CD37, MZT2A, RASA2, GK, PEBP1, PAIP2, C5AR1, CYBB, DNAJB6, ABCC3, CBR3, RB1, NDUFA2, ABHD12, CD81, H4C3, IFT20, HLX, HSPA1A, CEBPD, STMN1, MYL6, SLC38A1, RPL22L1, RAB5A, RPA1, ARHGDIB, TANK, GPNMB, RHOC, FAM107B, NCF4, UQCR11, SMCO4, ATP5PF, TMSB10, CD68, RAB7B, CYP2S1, GPX1, MFSD1, CDC123, FOSL2, G3BP2, VAMP8, TUBA1B, ITGB7, CCRL2, RHOQ, EI24, RNASE6, HLA-DMA, BNIP3L, INSIG1, GRINA, ARID5A, HLA-DPA1, CAPG, KCTD17, SIGLEC10, CLEC12A, MYO1C, TPT1, RNF213, TSPAN13, CD44, MTA3, UBE2S, ZEB2, RHOF, IFT25, PRDX1, RTN3, GPX4, TPI1, TRIM38, CHMP1B, DHRS7, PALD1, QKI, MS4A7, PTPRC, N4BP2L1, RHOG, EXOC3, MIIP, C12orf57, ABCC4, LUC7L3, TSC22D4, RPL23, SGK1, PPP1R2, F13A1, RPS3A, HMGB2, PHB1, DUSP5, TOB1, CXADR, TALDO1, RPSA2, LCP2, IL1B, PTPN6, HDAC9, ATP2B1, GAA, OSBPL8, OGFRL1, PID1, HLA-C, TXN, CYTH4, CKLF, CDKN1A, KMT2E, TFEC, NICOL1, CXCL3, TSPAN4, MSR1, HPRT1, MGST3, CD163, CHMP2B, RPL36, FDX1, SEC61G, TRAF1, TRPM4, TJP1, ATP6V1B2, RAB5B, PPP1CC, CLDN1, CFAP73, SELENOP, TIPE3, PLEK2, KLF2, SERPING1, CD302, MS4A4A, PDE4A, NFATC2, PLBD1, IL32, NUMB, HSPA8, GIMAP4, ACTG1, CD63, BAIAP2, LPAR6, HIPK1, CDC42EP3, FCN1, SLC1A5, COMMD6, TFPT, EMP3, ATM, SERBP1, RUNX3, ARHGAP30, TIPE2, AP1S1, ARHGEF35, TRABD, KLHDC3, RPS19, NUB1, KCNA5, DAD1, TRAPPC1, NSD1, SNRPG, PLEKHO1, S100A8, CEBPB, DCXR, CLIC2, SUSD3, PARP14, CNN2, ATF4, CMTM7, ATP5MC2, TCOF1, ARRB2, C1QC, HNRNPA3, CA2, TMEM97, RGS1, GSN, SDC2, RNF5, CD55, TNF, ANKRD44, OLFM2, CSF3R, SELENOK, CTSC, NAAA, MYO1G, S100A11, DDIT3, PXDC1, ANXA11, TSC22D3, AAK1, CCND1, MNDA, MBNL1, CDH12, GADD45B, UBB, TTC39C, APLP2, RPL9, NFKB2, C1QA, FUT7, TUBB, SPAG9, CCL22, PTP4A2, ZFYVE16, TRIM56, CLDN11, ADAM28, RPS4X, CTSS, ZNF33A, MCOLN2, KDM7A, PDE4B, CX3CR1, CHCHD10, GTF2IRD1, CTSZ, SELENOH, RBPJ, OCIAD2, CCL4, MAP2K1, EIF4A2, NECTIN2, ACP5, NME4, DSTN, SKP1, MYD88, PGK1, ADAP2, LIMS2, CD1B, PFKFB3, TRAPPC11, CALM2, GPBP1, ATP5F1A, NFKB1, TPRA1, TIMP2, EPSTI1, NUCKS1, C2CD2L, EFNB3, RCSD1, SERPINB12, HCAR2, DOCK5, DCTPP1, NT5C, MYLIP, XRCC5, PHACTR1, UNC5B, ATP5MC1, ANPEP, CSF1R, HSPB1, RASGEF1B, CD1A, A2M, SLC25A3, IMPDH2, PARM1, MYL12A, HLA-B, MAF, NPM1, ALOX5, RPS7, TLE5, MPC2, IFNGR1, CTSH, COMMD5, ARL5A, HINT1, AKAP13, PTGIR, CLTB, RPL14, ZFP36L1, PGM2L1, LYST, ITM2C, NHLRC3, CYBA, RELB, MACROH2A2, TUBGCP2, ERCC4, CD1C, RPS4Y1, ELL2, THAP2, PHYHIP, PTPRE, HLA-E, PTAFR, LRRC25, CCND2, PLD3, CTSD, SLCO2B1, FFAR4, SH2B3, REEP5, CALHM6, RAB32, ICAM1, PRR14, PMEPA1, UTP6, F11R, ARL8B, DGKZ, HLA-DRA, S100A9, COXFA4L3, CPVL, FERMT3, TOMM34, PLTP, RPS27A, LDHA, TRMT1, ABL2, TRMT6, MT-ND2, STK17B, DDIT4, DUSP1, GLUL, CST3, HMGN2, HSPA6, GDI2, PRKAR2B, NDUFB9, KLF4, GIMAP7, TNFAIP3, TCEAL4, EBP, ATP5MJ, CD9, TMEM106B, SYNGR2, INTS6, TSC22D1, ORMDL3, TMEM176A, DDX24, TCEAL9, ARHGAP18, ATF6B, RPL13A, SPI1, TRIP10, CAMLG, DUSP2, STING1, ITGB2, FCER1G, SLC25A6, PRDX4, RPL7, TNFRSF1B, MACROH2A1, FNDC4, RAMP1, CCNI, ATF5, PPP1R18, NFKBID, FNIP2, ADI1, ADIRF, TAGLN2, ATP1B1, PPM1G, LRRFIP1, IL1A, PA2G4, CARD19, SUMO2, HMGB1, IGSF6, LILRB2, PAK1, APOBR, C1QB, PNISR, CD99, FUOM, S100B, HNRNPK, ID2, SLC15A3, TGFB1, PSMB3, IDH2, RRAGA, RNASET2, RXRA, SDF2L1, IFI27L2, BNIP3, SPINT1, ZNF331, NUDT11, DOK2, RGS13, ZC3H12A, GSTK1, CTSA, GPX3, CMTM3, N4BP2L2, MAP4K4, YWHAH, PCNA, EIF5, ARL6IP4, CLK1, SH3BP5, ACTN1, SMARCB1, SMC4, GCSH, SQLE, EIF4A3, MDM4, CAMK1D, ENSA, EIF4B, ASAH1, IL7R, CFD, MRC1, SLC66A3, EFHD2, NUDT5, ATOX1, CSTB, TPM4, ETV6, CXCL2, PRXL2C, NUP214, FKBP5, GPR65, NFE2L2, HOMER2, BRK1, LST1, NDUFS8, CFL1, CSNK2B, DSP, YBX3, GALNT18, MAFB, IL10RA, LRRK1, RPL31, GBP1, TBC1D4, SEC61B, FYB1, AIF1, RALA, HMOX1, TNFAIP2, ARID4A, MT-CYB, RTF2, ITGAM, ADISSP, PKIB, SNX2, HNRNPA0, SLC40A1, DOCK4, SPRED1, LAMTOR1, SELPLG, STXBP2, RBMS1, PHLDA2, DUSP6, TBXAS1, PPP1R10, SAMSN1, KCNK6
